Paper: PMC12111018
Gene lists read by software from the paper's tables and supplementary files (Rummagene). Names were converted to human gene symbols, whatever the organism studied; row order is not kept.

Column: genes-16-00500.nxml-Table_1-Gene
Genes (6): CASP3, CYP11A1, FSHR, PCNA, PDK1, SGK3
